Gene lists read by software from the paper's tables and supplementary files (Rummagene). Names were converted to human gene symbols, whatever the organism studied; row order is not kept.

Genes (9): GFAP, IL17A, CXCL13, MMP9, ADAMTS13, MOG, SPP1, BDNF, NFASC
Column: ijms-23-11532.nxml--Unnamed_0
Caption: of the treatments currently used in MS have been developed in the EAE model (**Table 1**)  Biomarkers expression in EAE models and MS diseaseInflammationCXCL13OPNIL-17BBB breakdownMMP9ADAMTS13AstrogliosisGFAPMyelin/axonal damageMOGNFRepairBDNF

Paper: PMC9570245
